Source: Rummagene, which extracts columns of genes from supplementary tables. Genes are given as human symbols even where the study used another organism, and not in the table's order.

Genes (30): ADA, ARTN, AXIN1, CCL11, CCL19, CCL20, CCL23, CCL25, CCL28, CCL3, CCL4, CD244, CD40, CD5, CD6, CD8A, CDCP1, CSF1, CST5, CX3CL1, CXCL1, CXCL10, CXCL11, CXCL5, CXCL6, CXCL9, DNER, FGF19, NGF, S100A12
Column: jgc-26-613-s004.pdf-0-Protein

Genes (30): CCL13, CCL2, CCL7, CCL8, CXCL8, HGF, IFNG, IL10, IL10RB, IL12B, IL13, IL17A, IL17C, IL18, IL2, IL20RA, IL22RA1, IL2RB, IL33, IL4, IL5, IL6, IL7, LIF, LIFR, MMP10, NRTN, NTF3, OSM, TNFRSF11B
Column: jgc-26-613-s004.pdf-1-GDNF

Genes (15): KITLG, LTA, SIRT2, SLAMF1, STAMBP, SULT1A1, TGFA, TNF, TNFRSF9, TNFSF10, TNFSF11, TNFSF12, TNFSF14, TSLP, VEGFA
Column: jgc-26-613-s004.pdf-2-PD-L1

Genes (17): ADA, CCL23, CXCL6, HGF, IL10, IL18, IL22RA1, IL6, LIFR, OSM, S100A12, SIRT2, STAMBP, TNF, TNFRSF11B, TNFSF14, TSLP
Column: jgc-26-613-s005.pdf-0-Protein

Paper: PMC13655681
